Paper: PMC11655633 (part 1 of 2)
Gene lists read by software from the paper's tables and supplementary files (Rummagene). Names were converted to human gene symbols, whatever the organism studied; row order is not kept.

Column: 41398_2024_Article_3202.nxml-Table_1-Gene
Genes (18): PDE10A PDE11A PDE1A PDE1B PDE1C PDE2A PDE3B PDE4A PDE4B PDE4C PDE4D PDE4DIP PDE5A PDE6B PDE6C PDE6D PDE8A PDE8B

Column: 41398_2024_3202_MOESM2_ESM.xlsx-TableS4-Unnamed_1
Genes (64): ABCA2 ADAMTS14 AMER2 ANLN ATP10B BCAS1 C10orf90 CARNS1 CD22 CDH1 CDH19 CDK18 CERCAM CLCA4 CLDN11 CLMN CNDP1 CNTN2 CPB1 DIPK1C DYSF ENPP2 ERMN FAM107B FOLH1 GALNT6 GPR37 GREM1 HHIP KCNH8 KCNMB4 KIF19 LDB3 LPAR1 LRP2 MAG MAL MET MOBP MYRF NINJ2 NKX6-2 OPALIN PALM2AKAP2 PIEZO2 PLLP RHOU SCD SEMA3B SH3TC2 SLC31A2 SLC5A11 SLCO1A2 SOX10 SVEP1 SYNJ2 TF TMEM144 TMEM235 TMEM98 TP53TG5 TRIM59 TTYH2 UGT8

Column: 41398_2024_3202_MOESM2_ESM.xlsx-TableS4-Unnamed_4
Genes (54): ABHD12B ADAMTS3 ADAMTSL1 AKAP5 ANKRD33B ANKRD34B ANO3 ASB18 BSPRY CA12 CALB1 CCDC88C CDH9 CIMAP2 CMKLR2 COL24A1 CRACDL DDO DRD3 ENC1 ENTHD1 EPHB6 EPHX4 GML GPR12 GPR139 HTR4 KCNA4 KCNG3 KLF5 LAMP5 LPL MAL2 MYB MYO3A NDST3 NGEF ONECUT2 PASK PCDH11X PDE1B PRAG1 PTPN7 RGS14 RGS8 RGS9 RXFP2 SH3RF2 SLIT3 STYK1 SV2C SYNDIG1L TESPA1 ZNF831

Column: 41398_2024_3202_MOESM2_ESM.xlsx-TableS4-Unnamed_7
Genes (55): ABHD12B ACE ADAMTS3 ADAMTSL1 AGBL1 AKAP5 ANKRD33B ASB18 CA12 CDH9 CMKLR2 CNTNAP3 CNTNAP3B COA6 COL24A1 DCLK3 DRD1 DRD3 ENTHD1 EPHB6 EPHX4 FAT2 GML GPR12 GPR139 GRM1 HIPK4 HTR4 JPH1 KCNA4 KCNG3 KLF5 LAMP5 MCTP2 MDFIC2 MYB ONECUT2 PASK PCDH11X PDE1B PTGDR PTPN7 RGS14 RGS9 RXFP2 SH3RF2 SLIT3 SORCS1 STYK1 SYNDIG1L TAS2R1 TESPA1 TNFRSF8 VIPR1 ZNF831

Column: 41398_2024_3202_MOESM2_ESM.xlsx-TableS4-Unnamed_10
Genes (60): ANLN ARSI ATP10B C10orf90 C21orf91 CARNS1 CD22 CDK18 CLCA4 CNDP1 CPB1 CPS1 CPXM2 DMBT1 DNAH17 ENPP2 ENPP6 ERMN FAM124A FOLH1 GALNT6 GPR37 HAPLN2 IP6K3 ITGA2 KEL KLK6 LDB3 LGR5 LRP2 LRRC63 MAG MBOAT1 MOBP MYRF NIPAL4 PCSK6 PI16 PIEZO2 PRIMA1 PRR5L R3HCC1 RASGRF1 SCD SELENOP SH3TC2 SHROOM4 SLC31A2 SLC5A11 SLCO1A2 SYNJ2 TAFA4 TF TMEM235 TMEM98 TRPM6 TRPV5 TSPAN8 UGT8 ZNF488

Column: 41398_2024_3202_MOESM2_ESM.xlsx-TableS4-Unnamed_13
Genes (62): ADAM28 ALOX5 ARHGAP15 ARHGAP25 ARHGAP30 BIN2 BLNK C3 CARD11 CD74 CD86 CIITA CLEC7A CMTM7 CSF2RA CSF3R FCGR2A FCGR3A FGD2 FYB1 HCK HCLS1 HLA-DMB IL10RA IL18 IRAG2 IRF8 ITGAX KCNQ1 KLHL6 LILRB1 LPAR5 LPAR6 LST1 MS4A6A MS4A7 MSR1 OLR1 PARVG PIK3CG PIK3R5 PRAM1 PTAFR RBM47 RHBDF2 RHOH RIN3 SAMSN1 SIGLEC8 SLA SLC11A1 SYK TFEC TLR1 TLR2 TLR5 TMEM156 TMIGD3 TRAF3IP3 VAV1 VSIG4 WDFY4

Column: 41398_2024_3202_MOESM2_ESM.xlsx-TableS4-Unnamed_16
Genes (54): AQP1 BOC CD44 CDH23 COL22A1 CPAMD8 CYP4F12 CYP4F3 DAO EFEMP1 ENTREP1 ETNPPL EYA2 F5 FAP FOXB1 FRMPD2 GFAP GINS3 GLI2 GMPR HILPDA HPSE2 HVCN1 IRAG1 ITGB4 ITPRID1 LFNG LGR6 LYVE1 MASP1 MT1G MYBPC1 NWD1 PAMR1 PAPLN PHYHD1 PIRT PLIN5 RASL12 RFX4 RGMA SDC4 SLC14A1 SLC24A4 SLC25A18 SRPX STK32A STON1-GTF2A1L SYTL4 TMC1 TOGARAM2 TRDN TSPAN6

Column: 41398_2024_3202_MOESM2_ESM.xlsx-TableS4-Unnamed_19
Genes (66): ADAMTS17 AFAP1L2 ALDH1A3 AMZ1 APCDD1 ASCL1 ASIC4 ATP2C2 BCAS1 BCHE BEST3 BLM CA10 CALCRL CD82 CHST9 COL20A1 COL9A1 CREB3L1 CRISPLD2 CSPG4 CSPG5 DBX2 EMILIN3 FERMT1 GALR1 HAS2 HS3ST1 INSC ITGA8 KCNG4 KCNJ16 KLRC4-KLRK1 LIMD1 MEGF11 MROH9 MYT1 NEU4 ONECUT1 OTOGL PAX3 PCOLCE2 PDZRN4 PLAAT1 PLEKHH2 PLPP4 POU6F2 PRKG2 PROM1 RUFY4 SLC22A3 SMOC1 SNX22 SPC25 SPRY4 SPSB4 STK32A STK32B SUSD5 TNR TSPAN11 VCAN VIPR2 VSX1 WSCD1 ZBTB8B

Column: 41398_2024_3202_MOESM2_ESM.xlsx-TableS4-Unnamed_22
Genes (70): ABCB1 ACSL5 ADCY4 ADGRF5 ADGRL4 AFAP1L1 ALPL ANO2 ANXA3 ATP10A BTNL9 CASP10 CCDC68 CDA CMTM8 DEPP1 DIPK2B DLL4 EDN1 EGFL7 EMCN ETS2 FGR GATA2 GIMAP5 GIMAP7 ID1 ID3 IL18R1 IL4R ITM2A ITPR3 LIMS2 LRRC32 MFSD2A MYCT1 NOS3 NOTCH4 PAQR5 PKN3 PLA1A PODXL PRX RAMP3 RASIP1 RNF144B ROBO4 SHE SLC19A3 SLC2A1 SLC52A3 SLCO4A1 SLFN12L SMAD6 SOX18 SPAAR SRARP ST6GALNAC1 SULT1B1 TDRD10 TEAD4 TES TGM2 TM4SF18 TNFRSF10A TNFRSF10D TRIM5 VWA2 VWF ZNF366

Column: 41398_2024_3202_MOESM2_ESM.xlsx-TableS4-Unnamed_25
Genes (58): A2ML1 ABI3BP ACSS1 ADGRV1 ADORA2B AIFM3 ATP13A5 CA8 CD38 CHI3L1 CHRDL1 CYP4F11 EFEMP1 EMX2 ETNPPL EYA2 FAM107A FAM167A FREM2 GLI2 GLI3 GNA14 GRIN2C HEPN1 HPSE2 IL17RB IL33 IRAG1 ITGB4 KBTBD12 LAMA1 LIX1 LYVE1 MGST1 MYBPC1 NR2E1 NWD1 OAF PAPLN PAX6 PHF21B PLIN5 PRDM16 PSD2 RANBP3L RFX4 RGMA SCARA3 SDC4 SLC13A5 SLC14A1 SLC25A18 SLC25A48 STON2 TTPA TTYH1 WIF1 ZNF98

Column: 41398_2024_3202_MOESM2_ESM.xlsx-TableS4-Unnamed_28
Genes (82): ABO ADAMTS1 ADGRD1 ADIRF AGRN ANO1 ANPEP AXL BCAM BGN C11orf96 C1QTNF1 CA4 CASQ2 COL4A1 COL4A3 COL4A4 COL5A3 COL6A2 COXFA4L2 CPM CRISPLD2 CSPG4 CYSLTR2 EBF1 EDNRA EHD2 ENPEP FAM162B FHL5 FOXD1 FRMD3 GGT5 GJA4 GJC1 GPR20 GPRC5C HES4 HEYL HIC1 ISYNA1 ITGA10 KCNE4 LAMC3 LGALS1 MCAM MYH11 MYOCD NEURL1B NID1 NOTCH3 OLFML2A P2RY14 PDGFRB PEAR1 PGF PLAC9 PLEKHG2 PLXDC1 PTGDR2 PTH1R RASL12 RBPMS2 RGL3 RIPOR3 RNF152 RUNX3 S1PR3 SLC12A7 SLC19A1 SLC30A10 SLC38A11 SLC6A12 SLC6A13 SMIM3 SMTN SRL TBX15 TBX18 TBX2 TEAD3 TFPI

Column: 41398_2024_3202_MOESM2_ESM.xlsx-TableS4-Unnamed_31
Genes (69): ABTB3 ACOT12 ADAM11 AFF2 AKAIN1 ANK1 ASAH2 BEAN1 CA10 CALCR CASR CCBE1 CHD5 CLEC2L CNBD1 CNGB1 COL6A6 DNAH14 ELAVL4 EPHA5 FGF10 FLT3 GABRA1 GABRA6 GALNT9 GATA3 GBX1 GLRA2 GPAT3 GRIN2D HS3ST2 KCNH5 LRFN2 LYPD6B MDGA1 MEPE MYO16 NDST4 NEFH NEFM NKAIN1 NPAS1 NPSR1 NWD2 PAX5 PAX8 PLEKHD1 PTGER3 PVALB QRFPR RAB37 RAB3B RSPO3 SAMD3 SBK1 SCGN SCN1B SERTM1 SHANK1 SLC5A8 SLC6A7 ST8SIA5 STAC SYT2 TCERG1L TMEM72 TXK VSTM2L VWC2L

Column: 41398_2024_3202_MOESM2_ESM.xlsx-TableS4-Unnamed_34
Genes (66): ABTB3 ADAMTS2 AGTR1 ANK1 ASB4 ATP2A3 BDNF BEND4 CACNA1G CBLN1 CCDC158 CELSR1 CHRM5 CHRNA6 CHRNB3 COL12A1 COL14A1 CUX2 CYP27C1 CYP2S1 DAPL1 DDC EBF3 EMB EN1 ENPP1 FOXA1 GLRA3 GPRC5A HHLA1 HPGD KANK4 KCNJ6 LMX1A LMX1B LRRC55 MAMDC2 MATN3 NCAPG NEB NEFH NPNT NTSR1 PAPPA PLCXD2 RET RGS4 RSPO2 SCUBE1 SDC1 SLC12A3 SLC18A2 SLC6A3 SMPX SNCG SPMIP8 SSTR1 ST8SIA6 TH TMEM255A TTC6 TUBB2A TWIST1 UNC13C VWC2L ZAR1

Column: 41398_2024_3202_MOESM2_ESM.xlsx-TableS4-Unnamed_37
Genes (54): ARHGAP18 C6orf141 CABP1 CACNA1I CACNG5 CCDC196 CNTN5 CPNE4 CRHBP DCLK3 DIRAS2 DNAH8 DRAXIN DRD1 FRAS1 FRK FRMD7 GRB14 IL17RE KCNH4 KL LDAF1 LOXHD1 LYPD8 MKX NPFFR2 NPTX1 OPRM1 OTOF PDIA5 PTH2R PTPRQ RASGRP1 RXFP1 S100Z SCN5A SEMA5B SH3RF2 SLC22A10 SLCO5A1 SORCS1 SPMIP2 STAC TAC1 TLL1 TMC2 TMEM26 TRHDE TSHZ1 TSPEAR USH2A VSTM2L XDH ZNF804B

Column: 41398_2024_3202_MOESM2_ESM.xlsx-TableS4-Unnamed_40
Genes (61): ABHD12B ACE ADAMTS3 ASB18 BSPRY CA12 CAMKV CCDC88C CMKLR2 COA6 COL24A1 DCLK3 DDIT4L DRD3 ENC1 EPHB6 EPHX4 FTCD GML GPR12 GPR139 HRH2 HTR4 ITPKA KCNIP2 LAMP5 LPL MAL2 MCTP2 MYO3A NGEF NR1I3 ONECUT2 PASK PDE1B PPP1R1B PRAG1 PRMT8 PTGDR PTPN5 PTPN7 RAP1GAP RASD2 RASGRP1 RGS14 RGS9 RPRML RXFP2 SH3RF2 SMIM35 STRIP2 STYK1 SYNDIG1L TESPA1 TNFRSF8 TRIM17 TTC22 TUNAR YJEFN3 YPEL1 ZNF831

Column: 41398_2024_3202_MOESM2_ESM.xlsx-TableS4-Unnamed_43
Genes (76): ABCA4 ACADL ADAM33 AKR1C2 ALX4 ANTXR2 APOD ASPN BICC1 BMP5 C1R C7 CCN4 CEMIP COL12A1 COL13A1 COL1A2 COL6A2 COL6A3 CYP1B1 CYP4B1 DCN ECM2 EDN3 F3 FAM20A FBLN1 FBLN2 FHL2 FLVCR2 FMO2 GABRE GPC3 GYPC HSD11B1 IGFBP2 ISLR ISM1 ITGA11 ITIH2 KCNK17 LAMA2 LAMC3 LHCGR LOXL4 LTBP2 MFAP4 MMP2 NID1 NID2 NKD1 NR2F1 NT5E OLAH OMD PCOLCE PDLIM1 PRELP PTGFR SCARA5 SLC16A12 SLC6A13 SLC6A20 SRPX2 STEAP4 TBX18 TGFBR3 THBS1 THBS2 TRABD2B TSPAN18 TWIST2 VGLL3 VIT WDR86 WNT4

Column: 41398_2024_3202_MOESM2_ESM.xlsx-TableS4-Unnamed_46
Genes (63): AKAIN1 ANGPT2 ANK1 ANO1 CALCB CDCA7 CHML COL19A1 COL5A2 CRABP1 CRTAC1 CTXND1 CUX2 DCHS2 DOK7 EIF4E1B ETV1 EXO1 EXOC1L FBLN7 FRMPD3 GALNT14 GALNT9 GPR83 GRIP2 HAPLN1 HMCN2 HTR3A IL1RAPL2 KCNAB3 KCNJ3 KCNK10 KIT KLB KMO LHX6 LRRC2 LURAP1L MYRFL NGF NPPC NR5A2 NTMT2 NTN4 OPN3 P4HA3 PDE3A PDGFD PLCXD3 PLS1 PLSCR5 PPP1R1C PRKG2 PRSS12 PTHLH SERTM1 SHISA6 SIAH3 SLC26A4 SLC35F4 SLC5A8 VWC2 WNT7A

Column: 41398_2024_3202_MOESM2_ESM.xlsx-TableS4-Unnamed_49
Genes (64): ADAMTS18 ADAMTS6 ADRA1B ADRA1D ANKRD30B ARHGAP28 CALB2 CALCB CBLN1 CDH22 CER1 CHRNA3 CHRNA7 CHRNB4 CPNE4 CRABP1 CRTAC1 CTXND1 DGKK DNAH14 EPHA8 FABP5 FAM180A FLT3 FXYD6 GFRA2 GLP1R GLT8D2 GPR83 GRXCR2 HCRTR2 HMCN2 KIT LHX6 LINGO2 LMO1 LPA LRFN2 LRRC38 MINAR1 NANOS1 NAP1L3 NPFFR1 PCDH8 PCSK1N PIK3C2G PLCZ1 PLPP4 PROKR2 PXDNL RERGL RPH3A SCN7A SEL1L3 SFRP1 SLC22A3 ST8SIA2 TAC3 TACR1 TMEM200C TP53I11 TRH TRPC5 VSTM2A

Column: 41398_2024_3202_MOESM2_ESM.xlsx-TableS4-Unnamed_52
Genes (51): BMPER CACNA1I CACNG5 CDK15 CLMP CNTN5 DCDC2C EGFL6 GLRA1 HRH3 HSD11B2 HTR2A HTR7 KCNG1 KCNG2 KCNH4 KCNJ1 KCNT1 LIN28B LOXHD1 LRRC36 MCHR2 MGAT5B MPP4 NETO1 NGEF PLK2 POU6F2 PTPRT RBM20 RDH10 S100Z SEMA3E SEMA6D SLC22A10 SLC22A9 SLCO5A1 SLITRK6 SMYD2 SYNDIG1L TAC1 TESC TRHDE TSPEAR TTN TUNAR UBE2U UNC5A WSCD2 ZNF385C ZNF804A

Column: 41398_2024_3202_MOESM2_ESM.xlsx-TableS4-Unnamed_55
Genes (64): ADRA1D AFF2 ATP8B1 BCL11A C1QTNF7 CALB1 CASR CHODL CORT CPNE9 CREG2 CYGB DACH2 DKK2 EDA EPHA5 FAM163A FBN2 GALNT14 GPR156 IGF1 IGF2BP3 KCNB2 KCNK10 KCNK12 LEMD1 LHX6 LRP8 MCUB MOXD1 MPPED1 MYO16 NALF2 NOS1 PCSK1 PHF24 PKP1 PLCH1 PNOC RAB3B RFX8 RTL9 SAMD3 SCN9A SFRP1 SLC27A6 SLC6A7 SNTG2 SOX1 SOX4 SST ST6GALNAC2 SYT4 TACR1 TENT5A TLL2 TMEM200A TOX TOX3 TRPC7 TRPM8 VSNL1 WNT3 ZNF804B

Column: 41398_2024_3202_MOESM2_ESM.xlsx-TableS4-Unnamed_58
Genes (75): ADGB AGBL2 ARMC3 C1orf87 C6orf118 C7orf57 CATIP CCDC60 CCDC81 CD24 CFAP100 CFAP107 CFAP144 CFAP157 CFAP210 CFAP299 CFAP45 CFAP47 CFAP52 CFAP58 CFAP65 CFAP73 CFAP77 CFAP95 CFAP97D2 CIBAR2 CLIC6 CLXN CROCC2 DCDC2 DLEC1 DNAAF1 DNAH10 DNAI2 DNAI3 DNAJB13 DOC2A DRC1 DRC3 DTHD1 EFCAB12 EFHC2 FAM81B FHAD1 FNDC1 HKDC1 HOATZ IL5RA LMNTD1 LRRC71 LRRC74B MAP3K19 MYLK3 NEK5 ODAD1 OR2J2 PLEKHG4B PPP1R42 PTPN3 RIBC2 ROPN1L ROR2 RSPH4A RSPH9 SLC47A2 SPAG8 SPATA17 SPATA18 TEKT1 TTC34 TTC6 VWA3B VWA5B1 WDR93 ZBBX

Column: 41398_2024_3202_MOESM2_ESM.xlsx-TableS4-Unnamed_61
Genes (63): ADAMTS14 ADAMTS18 AGMO AMER2 ANLN BCAS1 C10orf90 CARNS1 CD22 CDH1 CDH19 CERCAM CLCA4 CLDN11 CLMN CNDP1 CNTN2 CPB1 CREB5 DAPK2 DIPK1C DUSP10 EMC10 ENPP2 ERMN FAM107B FOLH1 GALNT6 GPR37 GREM1 HHIP INSYN2B KCNH8 LPAR1 MAG MAL MET MOBP MYRF NINJ2 NKX6-2 OPALIN PALM2AKAP2 PIEZO2 PLLP PRR18 RHOU SCD SEMA3B SH3TC2 SLC31A2 SLC5A11 SLCO1A2 SVEP1 TF THEMIS TMC7 TMEM144 TMEM235 TMEM98 TRIM59 TTYH2 UGT8

Column: 41398_2024_3202_MOESM2_ESM.xlsx-TableS4-Unnamed_64
Genes (59): ADRA1B ADRA1D ANKRD30B ARHGAP28 CALB2 CBLN1 CER1 CHRNA3 CHRNA7 CHRNB4 COL2A1 CPNE4 CRABP1 CTXND1 DGKK EIF4E1B EPHA8 FABP5 FXYD6 GFRA2 GLP1R GLT8D2 GPR83 GRXCR2 HCRTR2 HMCN2 IRS4 KCNB2 KCNK3 LHX6 LINGO2 LMO1 LPA LRRC38 MINAR1 NPFFR1 NPTXR OPN5 PCDH8 PIK3C2G PLCZ1 PLPP4 PXDNL RERGL RET RORC RPH3A SCN7A SEL1L3 SFRP1 SLC27A2 ST8SIA2 TAC3 TACR1 TMEM200C TRIM67 TRPC5 TRPC7 VSTM2A

Column: 41398_2024_3202_MOESM2_ESM.xlsx-TableS4-Unnamed_67
Genes (60): ADAMTS18 ANLN ARSI ATP10B CARNS1 CD22 CDK18 CHRM5 CNTN2 CPA2 CPS1 CPXM2 DMBT1 DNAH17 EMILIN2 ENPP6 ERMN FOLH1 GALNT6 HAPLN2 HHATL IP6K3 ITGA2 KANK4 KEL KLK6 LDB3 LGR5 LRP2 LRRC63 MAG MBOAT1 MOBP MYRF NDE1 NGFR NKX2-2 NKX6-2 PI16 PIEZO2 PPEF1 PRIMA1 PRR5L RASGRF1 SCD SGK2 SH3TC2 SLC31A2 SLC5A11 SYNJ2 TAFA4 TF TMEM63A TMEM98 TOX3 TRPM6 TRPV5 TSPAN8 UGT8 ZNF488

Column: 41398_2024_3202_MOESM2_ESM.xlsx-TableS4-Unnamed_73
Genes (54): ACSS1 ADGRV1 ADORA2B AIFM3 ANOS1 C1orf87 CA8 CD38 CYP4F11 EFEMP1 EMX2 ENTREP1 ETNPPL EYA2 F3 FGF2 FREM2 GFAP GLI2 GNA14 GRIN2C HEPN1 HPSE2 IL33 IRAG1 LFNG LGI4 LIX1 LRRC3B MT1H MYBPC1 NDP NHSL1 PAPLN PAX6 PHF21B PPP1R3C PRDM16 RANBP3L RGMA RLBP1 SCARA3 SDS SLC14A1 SLC15A2 SLC25A18 SLC25A48 SLC44A3 STON2 STOX1 TMPRSS3 TTPA WIF1 ZNF98

Column: 41398_2024_3202_MOESM2_ESM.xlsx-TableS4-Unnamed_79
Genes (56): ABHD12B ACOXL ADAMTS3 ANKRD34B ASB18 CA12 CACNA1H CDH7 COL25A1 DDIT4L ENC1 ENTPD3 EPHB6 EPHX4 GCNT4 GML GPR63 GREM2 GRID2IP GRM1 HRH2 HSD11B2 HTR4 KCNH4 KCNJ1 KCNT1 KCTD17 LIN28B LOXHD1 LPL LRTM2 MYO3A NGEF ONECUT2 PASK PRMT8 PTPN7 RASD2 RGS9 RIPPLY3 RTKN2 RXFP2 SACK1D SAMD5 SLITRK6 SMPD3 SPON2 STRIT1 SYNDIG1L SYT2 TESC TESPA1 TUNAR WIPF3 ZNF385B ZNF732

Column: 41398_2024_3202_MOESM2_ESM.xlsx-TableS4-Unnamed_82
Genes (64): ACAN ADAMTS17 ADGRA1 AFAP1L2 ALDH1A3 ASCL1 ASIC4 ATP2C2 B3GNT7 BEST3 BLM CA10 CACNG5 CD82 COL20A1 COL9A1 CREB3L1 CRISPLD2 CSPG4 CSPG5 DGKG EMILIN3 FBN3 FERMT1 GALR1 HAS2 HMX1 IGSF21 KCNG4 KCNJ16 KLRC4-KLRK1 MEGF11 MROH9 MYT1 NEU4 ONECUT1 OTOGL PAX3 PDZRN4 PHLDA1 PLEKHH2 PLPP4 POU6F2 PROM1 RUFY4 SAPCD2 SEMA3E SEZ6L SLC22A3 SMOC1 SNX22 SPRY4 SPSB4 STK32A STK32B SUSD5 TNR TRAF4 USP43 VCAN VIPR2 VSX1 WSCD1 ZBTB8B

Column: 41398_2024_3202_MOESM2_ESM.xlsx-TableS4-Unnamed_85
Genes (68): ABCB1 ACER2 ACSL5 ADCY4 ADGRF5 ADGRL4 ALPL ANO2 ANXA3 ATP10A BTNL9 CASP10 CCDC68 CDA CMTM8 DIPK2B DLL4 EDN1 EGFL7 ELOVL7 EMP2 FGR GATA2 GIMAP5 GIMAP7 HLA-E ID1 IFI27 IL18R1 IL4R ITM2A ITPR3 LIMS2 LRRC32 MATN3 MFSD2A MYCT1 NOS3 NOTCH4 PAQR5 PIK3R3 PKN3 PLA1A PODXL PRX RAMP3 RASIP1 RNF144B ROBO4 SHE SLC19A3 SLC2A1 SLC52A3 SLCO4A1 SLFN12L SMAD6 SPAAR SRARP ST6GALNAC1 ST8SIA6 SULT1B1 TEAD4 TGM2 TM4SF18 TNFRSF10A VWA2 VWF ZNF366

Column: 41398_2024_3202_MOESM2_ESM.xlsx-TableS4-Unnamed_88
Genes (52): ABHD12B ACE ADAMTS3 ANKRD33B ANKRD34B ASB18 ATP2A3 CA12 CDH7 CNR1 COL25A1 DDIT4L DRD1 ENC1 ENTPD3 EPHB6 EPHX4 FTCD GML GPR139 GPR63 GREM2 GRID2IP GRM1 HSD11B2 JPH1 KCNH4 KCNJ1 KCNT1 KCTD17 LIN28B LOXHD1 LPL MDFIC2 NGEF ONECUT2 PTPN7 RASD2 RTKN2 SAMD5 SLITRK6 SMPD3 STRIT1 STYK1 SYNDIG1L TAC1 TAS2R1 TESC TESPA1 TUNAR WIPF3 ZNF385B

Column: 41398_2024_3202_MOESM2_ESM.xlsx-TableS4-Unnamed_91
Genes (67): ADAM28 ADCY7 ALOX5 ARHGAP15 ARHGAP25 ARHGAP45 ATP8B4 BIN2 BLNK BTK C3 CARD11 CD163 CD300A CD74 CD86 CIITA CLEC7A CSF2RA CSF3R FCGBP FCGR2A FCGR3A FGD2 FYB1 HAMP HCK HCLS1 HLA-DMB HLA-DRA HLA-DRB1 HLA-DRB5 IL10RA IRF8 ITGAX KCNQ1 KLHL6 KYNU LCP2 LILRB1 LST1 MS4A6A MS4A7 MSR1 OLR1 PARVG PIK3R5 PRAM1 RBM47 RGS1 RHBDF2 RIN3 SAMSN1 SH3TC1 SIGLEC9 SIRPB2 SLA SLC11A1 SYK TAL1 TFEC TLR2 TMC8 TMEM156 VAV1 VSIG4 WDFY4

Column: 41398_2024_3202_MOESM2_ESM.xlsx-TableS4-Unnamed_94
Genes (75): ABCC9 ABO ADAMTS1 ADGRD1 ADIRF ANPEP BCAM BGN C11orf96 C1QTNF1 COL4A1 COL4A2 COL4A3 COL4A4 COL6A2 COXFA4L2 CPM CRISPLD2 CYSLTR2 EDNRA EHD2 FAM162B FBLIM1 FHL5 FOXD1 FRMD3 GABRE GJA4 GJC1 GPRC5C HES4 HEY2 HEYL HIC1 ISYNA1 ITGA10 KCNE4 KCNJ8 LAMC3 LZTS1 MYO1B MYOCD NEURL1B NID1 NOTCH3 OR7C1 PCDH18 PDE10A PDGFRB PEAR1 PGF PHLDB2 PIK3R6 PLEKHG2 PLXDC1 PTGDR2 PTH1R RBPMS2 RGL3 RIPOR3 RNF152 RUNX3 S1PR3 SLC12A7 SLC19A1 SLC30A10 SLC38A11 SLC6A12 SLC6A13 SMTN TBX15 TBX2 TFPI TRPC4 UPB1

Column: 41398_2024_3202_MOESM2_ESM.xlsx-TableS4-Unnamed_100
Genes (57): ADCY8 AEBP1 ANGPTL4 APLNR AQP1 ASAP3 BOC CD38 CD44 CDH23 CHI3L1 CPAMD8 CRB2 CYP4F11 CYP4F12 CYP4F3 EFEMP1 ENTREP1 EYA2 FAP FOXB1 FRMPD3 GFAP GLI2 GMPR HILPDA HPSE2 HSPB8 IRAG1 ITGB4 ITPRID1 JUN LGR6 LRAT LTF MASP1 MYBPC1 NWD1 PHKG1 PHYHD1 PIRT PLA2G5 PLCD3 PPP1R3C PRDM16 PSD2 RASL12 RGMA RGR SCARA3 SDC4 SERPINA3 SLC14A1 SLC24A4 SLC25A18 SRPX WDR49

Column: 41398_2024_3202_MOESM2_ESM.xlsx-TableS4-Unnamed_103
Genes (64): ABTB3 ADAMTS2 ADCYAP1 AFF2 ANK1 ANKRD62 CA10 CASR CHD5 CHST8 CLEC2L CNGB1 CNTN6 CPNE9 CTXN3 EGF EGFLAM ELAVL4 EPHA5 FAM163A FBN2 FGF5 FLT3 GALNT9 GATA3 GLRA1 GPAT3 HOXB3 HS3ST2 HTR7 IGF1 KCNH5 KCNJ6 LYPD6B MYO16 NDST4 NEFH NEFM NPSR1 NWD2 PAX5 PAX8 POSTN QRFPR RAB37 RAB3B SAMD3 SHISAL1 SIDT1 SLC17A6 SLC27A6 SLC30A8 SLC5A8 SST ST8SIA2 TCERG1L TMEM200A TRPC7 TRPM8 TXK UNC13C VSNL1 VWC2L ZNF804B

Column: 41398_2024_3202_MOESM2_ESM.xlsx-TableS4-Unnamed_106
Genes (53): ARHGAP18 C6orf141 CACNG5 CALCRL CNTN5 CPNE4 CRHBP DIRAS2 DNAH8 DRD1 FGF10 FHOD3 FRAS1 FRK FRMD7 GABRA3 GABRQ GRB14 KIRREL1 LECT2 LOXHD1 LYPD8 MKX NDST4 NPFFR2 NPTX1 OPRM1 OTOF PDIA5 PTH2R PTPRQ RASGRP1 RXFP1 S100Z SCN5A SEMA5B SEMA6D SLC22A10 SLC22A24 SLCO5A1 ST8SIA2 STAC TAC1 TACR1 TLL1 TMC2 TMEM26 TRHDE TSHZ1 TSPEAR USH2A VSTM2L ZNF804B

Column: 41398_2024_3202_MOESM2_ESM.xlsx-TableS4-Unnamed_109
Genes (53): ANK1 ANO1 ASPM CDCA7 CHML COL19A1 COL5A2 CRTAC1 CTXND1 CUX2 DPP4 EXO1 EXOC1L GALNT14 GALNT8 GALNT9 GLRA3 GPR83 GRIP2 HAPLN1 HTR3A IGF1 IL1RAPL2 KIT KLB KMO LEMD1 LHX6 LRRC2 MYRFL NGF NNMT OPN3 PDE3A PDGFD PLCXD3 PLSCR5 PPP1R1C PRKG2 PRSS12 PTHLH RAB3B SERTM1 SIAH3 SLC26A4 SLC5A8 ST8SIA5 TBX1 TLL2 TRIM67 VWC2 WNT7A ZPBP

Column: 41398_2024_3202_MOESM2_ESM.xlsx-TableS4-Unnamed_112
Genes (78): ABCA6 ABCA8 ACADL ADH1B AKR1C1 AKR1C2 AMOTL2 ANTXR2 APOD BICC1 BMP5 C1R C7 CCN1 CCN2 CCN4 CEMIP CLMP COL12A1 COL13A1 COL1A2 COL6A2 COL6A3 COL7A1 CPED1 CYP1B1 DCN FAM20A FBLN1 FBLN2 FHL2 FLVCR2 FMO2 FMOD GABRE GPC3 GPX3 GYPC IGFBP2 IGFBP4 ISLR ISM1 ITGA10 ITGA11 KCNK17 LAMC3 LHCGR LTBP2 MLPH NID1 NID2 NOX4 NR2F1 NT5E OLAH OLFML2A PCOLCE PDLIM1 PRELP PROSER2 PTGFR PTGIS SCARA5 SCUBE1 SLC16A12 SLC6A20 SRPX2 STEAP4 TAGLN TBX18 THBS1 THBS2 TMEM71 TP63 TSPAN18 TWIST2 VGLL3 VIT

Column: 41398_2024_3202_MOESM2_ESM.xlsx-TableS4-Unnamed_115
Genes (71): ADGB C11orf16 C6orf118 C7orf57 CATSPERD CCDC60 CD24 CDHR4 CELSR1 CERKL CFAP107 CFAP144 CFAP157 CFAP210 CFAP299 CFAP45 CFAP47 CFAP52 CFAP65 CFAP73 CFAP77 CFAP95 CFAP97D2 CIBAR2 CLIC6 CLXN CROCC2 DCDC2 DLEC1 DNAAF1 DNAI2 DNAI3 DNAJB13 DRC7 DTHD1 DYNLT5 EFHC2 FAM216B FAM81B FHAD1 FNDC1 HKDC1 HOATZ IL5RA KIAA2012 LMNTD1 LRRC71 LRRC74B MAP3K19 MAPK15 MYLK3 NUP62CL ODAD1 OR14J1 OR5V1 PPP1R42 PRR29 PTPN3 ROPN1L SGMS2 SLC47A2 SPAG8 SPATA17 SPATA18 STOML3 TEKT1 TTC34 TTC6 VWA3B VWA5B1 ZBBX

Column: 41398_2024_3202_MOESM2_ESM.xlsx-TableS6-Unnamed_6
Genes (69): ANKFN1 ANKUB1 ARL15 BNIP3L BRINP3 CARMIL1 CDH18 CFAP47 CHRM3 CHST9 CRLF3 DSCAM EPHB1 ESRRG FILIP1L FLRT2 FNBP1L GFRA1 GPC6 GPSM2 GREB1L GRIA4 GRM3 GRM5 GULP1 HS6ST3 KCNJ3 LAMA2 LHFPL6 LRTM1 MGST1 MT-ATP6 MT-CO2 MT-CYB MT-ND1 MT-ND2 MT-ND3 MT-ND4 NDST3 NHSL2 NTNG1 P2RY14 PARD3B PDE1A PDE5A PLCG2 PPP2R3A PRKG1 PTPRK RAB11A RAPH1 REDIC1 RFC3 RNF213 SEZ6L SFMBT2 SHISA6 SLIT2 SNRPN ST8SIA2 STRADB SUMF1 SYNPR TAFA2 TOX TTN UBE3A WLS ZNF385B

Column: 41398_2024_3202_MOESM2_ESM.xlsx-TableS6-Unnamed_18
Genes (21): ADAMTS6 ANKUB1 CAP2 FILIP1L GALNT17 MT-ATP8 MT-CO2 MT-ND1 MT-ND3 MT-ND4 MT-ND5 NAP1L3 PDE5A PLCG2 PNMA2 SEM1 SNRPN SUMF1 TMEM108 TRPM3 UBE3A

Column: 41398_2024_3202_MOESM2_ESM.xlsx-TableS6-Unnamed_21
Genes (68): ABCA1 ACYP2 ADAMTSL3 ANKRD36B ANKUB1 APOLD1 C12orf76 CDH20 CDK18 CDKL1 CLIP2 CNTNAP4 CORO2B CRADD CREBBP DPH6 DSCAML1 EMC10 ENO4 FKBP5 FTH1 FXR1 GNAO1 GNG7 GRID2 GRIN2A HIP1 HS3ST5 HSP90AA1 INSR KIAA1755 KNOP1 LCOR LGR5 LRP2 LRRTM3 MDGA2 MT-ATP6 MT-CO2 MT-CYB MT-ND2 MT-ND3 MT-ND4 MUSK MVB12B NTM PCDH10 PCSK6 PDE1A PICALM PIEZO2 PIGC PLCG2 POLR2F PTN RAB11FIP4 RELN SEM1 SEMA5A SLC39A11 SOBP ZBTB16 ZDHHC14 ZDHHC20 ZFYVE16 ZNF365 ZNF652 ZSWIM6

Column: 41398_2024_3202_MOESM2_ESM.xlsx-TableS6-Unnamed_24
Genes (8): DGKB HES1 HSP90AA1 HSPH1 IGFBP5 KNOP1 SAMD4A TOGARAM2

Column: 41398_2024_3202_MOESM2_ESM.xlsx-TableS6-Unnamed_27
Genes (127): ABCC9 ABR ACSBG1 ADRA1A AK3 ANAPC16 ANKUB1 ARHGAP24 ARHGEF10L ARRB1 ATP1A2 C1orf87 CACNA1B CC2D2B CHST9 COL27A1 COL5A3 COLEC12 CPEB3 CPNE8 CTDSPL DACH1 DGKB DGKG DLC1 DPH6 DYNC1I1 ECE1 EGFR EGLN3 ENOX1 EPHA4 ETV6 EYA2 F3 FAM171B FLRT2 GABBR1 GALNT18 GAN GFAP GLUL GPC6 GSN HDDC2 HEPACAM HS3ST5 HSP90AA1 IL7 IQCJ-SCHIP1 KALRN KBTBD12 KNOP1 LGI1 LHX2 LRIG1 LRRC7 MAOB MGLL MMD2 MT-ATP6 MT-CO2 MT-CO3 MT-CYB MT-ND2 MT-ND4 MT3 MTMR1 NCAN NPAS2 NRP1 NUMB OAF OLFM2 OSMR P2RY14 PDE3A PDE5A PDK4 PLCG2 PLEKHA6 PLIN5 PLPP1 PLSCR1 PPP1R1B PPP1R9A PRKCQ PSD2 PTPRT RAB11A RALYL RANBP3L RGS6 RHOBTB3 RNF24 RPS24 SASH1 SDC4 SEM1 SFXN5 SGIP1 SH3RF3 SHISA6 SLC24A3 SLC35D4 SLC44A3 SLC7A11 SLIT1 SNED1 SNRPN SNTA1 SRPX2 ST8SIA1 STXBP6 TMT1A TNC TOB2 TOGARAM2 TPST1 TRDN TRMT9B TTYH1 WDR49 ZC3H12C ZDHHC21 ZNF208 ZNF98
